Gene lists read by software from the paper's tables and supplementary files (Rummagene). Names were converted to human gene symbols, whatever the organism studied; row order is not kept.

Genes (30): BACE1 RTL1 SLC9A3 EFNA5 ZNF469 GRN NCAM1 DYSF KL HYAL1 CTTNBP2 CYP7B1 SP4 CDH8 KCTD7 CYB5R3 TNR H4C1 CHRNA4 ODC1 WFS1 GP5 PRSS16 CDKN1B NFATC1 WDR37 PBRM1 PEX5 B3GAT1 ITIH1
Column: mmc1.docx-9-Supplementary_Table_S10_Multi-evidence_potential_targets_from_network_pharmacology_and_SMR

Genes (30): KCNN3 IGSF9B H4C12 POMGNT2 HNRNPH1 METTL13 EFNA3 ANKK1 GNB1L ANK1 DAB2 CTDP1 BTN3A3 CYP2D6 KPNA2 SHMT1 SREBF2 FHIT GYPC ITIH4 IQCB1 ITIH3 TFAP2B NAGA TMTC1 MAD1L1 NRXN1 PPM1H TAL1 TTC12
Column: mmc1.docx-9-Supplementary_Table_S10_Multi-evidence_potential_targets_from_network_pharmacology_and_SMR_1

Genes (30): PROX1 FN1 RAD23B GRM4 RPN1 BCL11B RGMA DRD2 CACNB2 GNL3 RAB4A NEK4 LRP8 BDNF GIGYF2 EXOC4 RCAN2 CSMD1 GRIN2A ZNF512B NTM SOST C5AR1 GLT8D1 SLC51A IKZF1 SCN9A CDH11 CD5 LY75
Column: mmc1.docx-9-Supplementary_Table_S10_Multi-evidence_potential_targets_from_network_pharmacology_and_SMR_2

Genes (30): RABEP1 BTN3A2 BAP1 SQOR MEIS1 GNAO1 ITGB2 GPX1 NUDT2 PCCA MEF2C PCDH1 FGF8 ADRA2C PAX6 FGFR1 TBR1 INPP4B NR2F1 POU3F3 GSTO2 CD40 CTTN AQP1 FEZF1 GALNT17 WNT3 KDM6B MET TBL2
Column: mmc1.docx-9-Supplementary_Table_S10_Multi-evidence_potential_targets_from_network_pharmacology_and_SMR_3

Genes (8): ITGB2 GRIN2A FGFR1 FGF8 DRD2 EFNA3 MET EFNA5
Column: mmc1.docx-11-Supplementary_Table_S12_Predicted_binding_pockets_of_the_core_targets_and_PDB_structural_confirmation; mmc1.docx-13-Supplementary_Table_S14_The_simulated_binding_interactions_between_antidepressants_and_the_core_targets; mmc1.docx-15-Supplementary_Table_S16_The_simulated_binding_interactions_between_the_Top10_psychiatric_compounds_and_the_core_targets

Paper: PMC13784951
